Paper: PMC7331393
Gene lists read by software from the paper's tables and supplementary files (Rummagene). Names were converted to human gene symbols, whatever the organism studied; row order is not kept.

Column: PED4-4-11-s001.docx-1-Gene
Caption: were not included in this HPO term, but were associated with LVNC (Supplementary Table **S1**)  Supplementary Material  Click here for additional data file
Genes (6): TTN, RBM20, SCN5A, RYR2, COX10, TNNI3K

Column: PED4-4-11-s001.docx-2-Gene
Caption: were not included in this HPO term, but were associated with LVNC (Supplementary Table **S1**)  Supplementary Material  Click here for additional data file
Genes (5): SYNE1, SPTA1, RBM20, TTN, FANCG
